Source: Rummagene, which extracts columns of genes from supplementary tables. Genes are given as human symbols even where the study used another organism, and not in the table's order.

Genes (7): GAPDH PARP1 CASP9 CASP3 BAX BCL2 CASP8
Column: 12032_2025_Article_2762.nxml-Table_1-Gene

Paper: PMC12102103
